Paper: PMC10025425 (part 5 of 5)
Source: Rummagene, which extracts columns of genes from supplementary tables. Genes are given as human symbols even where the study used another organism, and not in the table's order.

Column: mmc3.xlsx-ADNP_WH-gene
Caption: spectrometry (IP-MS) in iNs at week 4 of differentiation (Figures 2A, 2B, and S2; **Table S2**)  Table S2. IP-MS datasets analyzed in this study, related to Figure 2
Genes (351): SRRM1, SFPQ, DCLK1, H2AJ, DCD, RPL11, TRIR, RPS18, GNL3, EWSR1, RPS29, PPIB, WBP11, CBX1, TMPRSS4, GAPDH, H1-10, SNRPD2, LMNB2, MTDH, TUBB2A, RPL7, S100A8, PDZD7, ZC2HC1A, RPUSD3, RPS6, GPATCH8, TSR1, PRDX2, RPL4, CSNK1G2, ARG1, RPL39, MRPL22, SELENOH, GNL2, IGF2BP3, NES, H1-3, WTAP, KRT1, CAMKV, PTPRD, ECPAS, RPL19, RPL29, AP1M2, RPL7L1, RRP12, RPS20, PLRG1, FAM133B, UTP11, BDNF, EDIL3, RPL37A, CHMP4B, SREK1, TUBA1A, SFSWAP, RPS3, LUC7L2, RPS15A, NDUFS7, SRP14, KRT6B, ISCU, ACTB, CFAP20, RPL8, AGAP1, TUFM, GTPBP4, PLEC, MPRIP, ARL6IP4, HMGN4, DDX3X, RPS3A, SRCIN1, PRDX1, RPL31, ATP1A3, EPB41L3, CLASP2, RPS9, MATR3, RPL30, RPL22, RPL7A, RBBP6, EIF2S3B, IGLL5, DDX17, CDK11B, SRP9, RUFY1, FAU, PSD, RBIS, RPL35, PAK1IP1, RPL21, RBM39, SYT1, KRT78, EPB41L5, AP2M1, KDM6A, DSP, RPS2, ZCCHC17, NACA, IGF2BP2, RPL17, SCGB1D1, ZNF706, IGFBP5, WIPF2, ATP5F1A, FCF1, PFN2, NHP2, RPS26, H2AX, PRSS57, ATP5PO, NUTM2G, FMNL2, SYT4, H1-2, PRPF40A, PLCXD2, H1-4, FABP5, PLEKHA5, DPYSL2, RPS14, RPL37, RBMX2, RNF225, PCMT1, MAP7D1, KRT14, SRP72, RPL26L1, PCBP1, CDSN, IMMT, PTMS, TMA16, RPS5, MAP6, RPL34, PML, HSPA5, KRT16, RPL36A, H2BC12, PPIA, RPS10, NCAN, RPS7, MACROH2A1, SNRPB2, GRN, TMPRSS11B, MRPS12, SRRM3, RABL6, CFL1, RPL18A, DHX35, RPS28, RPL28, ANXA2, CLTC, MRPL34, MACROH2A2, KRT5, RPS11, PRPH, HSPA8, MAP2, MRPS15, RALA, SCARA5, RPL32, H2AZ1, TBC1D10B, RPS25, MRPL15, PSIP1, CASP14, RPL26, RPS4Y1, CHMP1A, RPS23, TUBB, NAV1, SRRM2, PTN, NOL7, U2SURP, PARP4, RPL36AL, ELAVL3, LACRT, RP9, CARS1, SFRP1, CCDC124, MYO5A, SCGB2A2, PHF6, DCX, MRPL14, EPB41L1, EEF2, ARID1A, RPL13, SSBP1, TF, ALB, AP2A1, KRT4, NOP16, RIOK1, CHTOP, FTSJ3, KRT17, RPL23A, AKAP9, HSP90AB1, DDX41, RPL9, SBSN, TOP1, PRPF19, DIMT1, MAPT, NEFL, C1orf35, HMGA1, TFAM, RALY, RPS27A, RPL27A, EEF1A1, HSPA9, RPS24, LAMC1, TACC2, CEP170, SRRM4, HNRNPF, LMNB1, RPS16, ADNP, HP1BP3, INA, CAT, PRR4, PLAT, H1-0, RPL23, NEFM, RPL35A, MARCKSL1, PRP4K, MAP1B, HNRNPM, SLIRP, SLX9, TOP2B, SYT7, ATAT1, AZGP1, KRT8, NKAPD1, FNBP1L, HELZ2, H3C1, LTBP1, MAP7, AP3B2, RPL10A, TCOF1, RPL38, RUFY3, SERBP1, TXN, EPB41, RPS4X, GAP43, HNRNPDL, RPL18, SLC25A5, RPL10, FARP1, HSPD1, CALML5, AP3D1, IK, VIM, ARGLU1, KRT2, TMEM35A, KRT6A, CST6, KRT9, ATP5F1C, C11orf98, KLK10, TUBB2B, PRSS1, PRSS3, LAMB1, JUP, ZNF593, RPS15, AURKAIP1, RPS8, TLX1, RPS19, LAMA1, SNRNP200, BTF3L4, PRPF8, PES1, RPL24, SON, MRPL41, MECP2, H4C1, DSG1, KRT10, GNB4, DDX56, RPS13, CHD4, H1-5, C19orf53, RBM25, MAP4, VGF, SART1, PLEKHO1, SLIT2, GPATCH1

Column: mmc3.xlsx-CHD8_WH-gene
Caption: spectrometry (IP-MS) in iNs at week 4 of differentiation (Figures 2A, 2B, and S2; **Table S2**)  Table S2. IP-MS datasets analyzed in this study, related to Figure 2
Genes (285): RPS16, NEFH, RPS19, RPS24, RPL10A, RRP12, GNL3, NBAS, HNRNPA2B1, ACAN, KRT8, FRG1, ECPAS, FARP1, TUBB, CHD8, RPS14, PRP4K, VGF, EPB41L5, HSPA1A, EPB41L3, REPS1, BDNF, RPS3A, RPS27A, MAPK9, SYT7, EEF1A2, S100A9, ACTG2, KRT2, ATP10A, KRT77, RPS8, RPL8, PCMT1, SLC12A9, IGFBP5, ZC2HC1A, HSPA5, NES, MRPS15, RBFA, SERBP1, KRT78, ZCCHC17, NEFM, RPL11, RPL9, KRT16, PRPF6, H2AJ, EFCAB14, RPS15A, DCX, GNL2, RPL23, SRP9, DPYSL2, PRSS3, RCN2, EIF1AX, RPL30, HMGN4, GIGYF1, RPL31, MAP6, GPI, EWSR1, PFN2, TCOF1, RPS18, TSR1, EPB41, IGLL5, HMGA1, RPL32, RPS13, RPL38, RPL29, SFRP1, GRB2, ERC1, JUP, LAMB1, RYR2, LUC7L2, RPL37, FAM133A, ISCU, PLEC, MAP7, RPL35, MATR3, DOCK4, KRT6A, HNRNPC, LMNB1, MGST3, MARK3, RPL36AL, CD300LB, NSD3, MRPL34, MAP2, MPG, RPS29, SRPK2, H4C1, LCN1, MARK2, KRT1, MARCKS, CAMKV, ZNF134, ALB, SRP14, DDX41, CASP14, SFPQ, YWHAZ, H1-3, KIF5A, GPC2, C11orf98, PPIB, H2AZ1, DDX17, RALA, RPS20, MRPS12, RPL36A, TMPRSS11E, YWHAQ, MTDH, ARL6IP4, SSBP1, H1-0, RPS9, MTCL3, FBXW10, ARGLU1, CEP170, TONSL, H1-5, PRAG1, RPL37A, RBIS, TBC1D10B, KRT14, SAP30BP, TACC2, RPL24, HNRNPH1, ZNF593, DDX56, RPS3, ARG1, RPL39, RABL6, RPS11, GAPVD1, RPS23, PTK2, GAPDH, MAP1B, PRDX1, GRN, CRMP1, SORCS1, ATP5F1C, VIM, RPL10, ABCB1, SYT1, SART1, ZRSR2, RBBP6, ATP5PO, DHX35, TUFM, RPS7, RBM39, RPS5, RPL22, DCD, KIAA0586, PRPH, SRRM2, RPSA, ATP8A1, KRT17, HMGN5, PNMA2, CFL2, IFI44L, DSC1, OGDH, INA, THYN1, DYNC1H1, NOP16, SLC25A6, TMPRSS4, KRT10, LAMA1, SLC25A3, KRT9, DIMT1, LIG3, PRSS37, RPL23A, H1-4, RPL27A, ACTB, RPS26, MRPL33, RPL13, RPL17, LYAR, TMEM132D, TUBA1C, FAU, ASCC3, TFAM, KRT5, C19orf53, RPS10, TRIM21, H3-3B, SYNM, CCDC124, TMA16, RPL21, PTN, MRPL15, H1-10, RPS25, RPL28, MAML1, GPRIN1, SLX9, RPS2, PARP14, TOP1, COL4A5, MACROH2A1, RPL26, RPS4X, SPTBN2, DLST, C1orf35, RNF213, SPTAN1, SYNJ1, SRRM1, RPS15, EDIL3, NEFL, BUD13, PRSS1, HSPA8, RPA1, RPS4Y1, TUBB2A, H2BC12, SLIT2, RBM42, NACA, ARID1A, TUBB4B, DDX28, EIF2S2, SUCLG1, CACTIN, PKM, RPS28, HSPA9, AGAP1, PRPF40A, CXCR3, RPS6, DSP, MRPL22

Column: mmc3.xlsx-GIGYF1_CNCR1-gene
Caption: spectrometry (IP-MS) in iNs at week 4 of differentiation (Figures 2A, 2B, and S2; **Table S2**)  Table S2. IP-MS datasets analyzed in this study, related to Figure 2
Genes (422): THRAP3, FUS, RPLP2, PPFIA2, RPS20, KRT1, GIGYF1, ZC2HC1A, AGL, CLTC, RPSA, BUB3, KCNB2, ERH, NCKAP1, DPYSL3, ADGRD2, CNTNAP1, AP2A2, PDE4B, VDAC1, MAP7D1, HNRNPM, RAB3GAP1, MVP, H2BC14, PSMB1, HSD17B12, ZNF778, PCMT1, H4C1, RTRAF, RPS24, PURA, RPS13, SLC25A4, RPL12, FXR2, TAF15, DCX, RPL28, MARCKSL1, TRIM28, DECR1, SHROOM3, KRT19, RPL11, ATP5PO, HSP90AB1, DHX16, ELAVL2, TUBB4B, RPS14, CLIP2, YWHAE, RPS8, GRIPAP1, RPL34, GNPDA1, SYNRG, CENPF, UBA1, EIF4E2, HSPA6, ELMO1, TDRD6, SF3B3, EIF3L, PDE4D, SRSF3, HSPA5, HNRNPH3, KRT78, WASHC4, EEF2, SMARCB1, PGAM5, ING5, MTCL3, EIF3B, EIF4A2, CIRBP, RPS26, DDX17, PRKRA, RPL27A, TLK2, IGF2BP3, SLC1A1, HNRNPK, RPL19, PAICS, NAA50, HNRNPA3, RNMT, MAP7D2, ALDH7A1, RPS16, DHX30, PHB1, PPFIA3, PABPC1, PRSS1, KCNQ2, TXNRD1, IMMT, TBC1D10C, PRPH, RPL13A, RPL26, GYS1, CAPZB, KRT24, RELCH, KRT5, SLC25A11, RPL18, NPM1, INA, RAB6B, HNRNPU, NXF1, SNRPD3, ALB, CTNNB1, CAMSAP2, WASHC3, HSP90AA1, TUBB2A, COPA, HNRNPA2B1, DBN1, KIF5C, IGF2BP2, EIF3C, PLD3, KRT6C, HNRNPA1, RPL31, ATP5F1B, RPL15, RUFY3, HNRNPUL2, RAC1, NONO, DHX15, ACTC1, DSG1, ALYREF, IDH3A, ILF2, RPLP1, H2AC14, EPB41L3, HNRNPD, PCCA, IMPDH2, DDX6, H3-3B, HACD3, SFN, HNRNPH1, SF3B2, CHCHD3, RPS5, ATP1A3, SSBP3, RPS25, MTDH, NEFL, ERC2, AFTPH, VAPB, TUBB3, RABL6, TRIOBP, SYNCRIP, SMARCC1, CAPRIN1, BCLAF1, TSLIG3A, SCAND3, OGDH, SPATA31H1, PACS1, MATR3, RPL27, AP2A1, NT5DC2, NAV1, EML4, C4A, MYO5A, DDX1, GSE1, KIF2A, TUBB2B, RPS3, PAFAH1B2, TUBB4A, RPL24, NEFM, UPF1, VDAC2, GPR155, DCD, TUBB, HSP90B1, DDX3X, HNRNPL, HNRNPR, RPL22, CDH10, RPL23, RPL23A, EPM2A, DIXDC1, RPL30, CUL3, DYNC1I1, RPS15A, GABBR1, HRNR, YWHAG, DPYSL2, WDR47, DYNC1H1, PNPLA6, SFPQ, EIF3E, DYNC1LI2, YWHAH, OSBPL8, RPL8, CNTN1, AGAP1, RPL13, RPS11, AP2M1, RPL4, GOLGA2, CASK, IARS1, RACK1, CLIP1, MARCKS, KRT2, RTCB, HSPA9, YWHAQ, CTNNA2, FMNL2, SND1, SRP14, U2SURP, SMARCC2, HNRNPC, PHB2, MTSS2, HSPA8, SYT1, G3BP1, RPS3A, GAP43, PPIA, RPL9, ATP5F1C, PDHX, RPS12, MAP1S, DCLK1, HNRNPUL1, SSBP1, ATAD3A, SLC25A5, TXN, UBA52, DHX9, EWSR1, HSPA12A, LRRC59, PAFAH1B3, NSDHL, RBMX, MAP1LC3B, CKAP4, RPS9, SRSF1, MTSS1, H1-4, PRDX2, WDR13, CCAR2, JUP, EML1, FABP5, RPS6, LSM14A, PRDX1, TRIM21, KRT71, DSP, GTF2I, HSD17B10, KIF5A, WASHC5, DDX5, KRT10, STIM2, RPS2, CAPZA1, KRT17, RPL3, VIM, AP2S1, KHDRBS1, TUBA1B, RPL7, HDAC2, PABPC4, ATP2B1, FARP1, MAP1B, ACTG1, ADD2, KRT86, BASP1, TAOK2, EEF1G, SMARCD1, KRT16, NUCLEOLIN, MAP1A, RPS7, KDM1A, ATP5F1A, HNRNPA0, CCT3, DCTN1, CAMK2D, GSTP1, CLASP2, ACOT7, GAPDH, MMAA, SERBP1, HSPD1, ERC1, ARHGEF12, KRT6A, NDEL1, SLC25A13, RPL7A, RPL21, SNRPD2, VAPA, ATP5MF, SNAP25, KRT14, HP1BP3, MARK3, AP2B1, RPS10, CFL1, KRT9, G3BP2, DLST, MYO1B, PAFAH1B1, NIN, DPF2, THAP5, RPS18, SMARCE1, NIPSNAP1, ACTL6A, RPS4X, PARP1, SF3B1, HMGCR, RPL29, VCP, KRT13, RPLP0, RPL14, RPL18A, RPS19, EDIL3, MAPT, SPTAN1, RPL10, PRSS3, CEP170, NUDT21, RPL17, HSPA1B, DUT, KCND2, CRMP1, XRCC5, YWHAZ, SRGAP1, TMEM35A, PDHB, SLC25A3, DYNC1LI1, DDB1, RPL35A, IGF2BP1, DYNC1I2, GPRIN1, HNRNPAB, TSLIG3B, LARP1, RAI14, RPL10A, ILF3, ATXN2L, DLAT, EPS15L1, MAP2, YBX1

Column: mmc3.xlsx-PTEN_CNCR1-gene
Caption: spectrometry (IP-MS) in iNs at week 4 of differentiation (Figures 2A, 2B, and S2; **Table S2**)  Table S2. IP-MS datasets analyzed in this study, related to Figure 2
Genes (241): HRNR, MTCL3, RPL4, TUBA1B, XRCC5, RPL29, DCTN1, EIF4A2, COPA, RPL3, UBAP2L, EML4, KRT78, TUBB4A, CAT, ACTC1, NXF1, SSH1, RAB6B, DDB1, PRDX2, HSPA6, ELAVL4, ILF2, ATXN2L, CAPZA2, ELAVL1, BOP1, MTDH, ATP5F1A, EIF3E, DSC1, MAP7D1, KIF2A, KIF5C, YBX1, PML, HSPA8, DDX3X, SFPQ, EEF2, RPL13, IGF2BP1, NCKAP1, AP2M1, SSRP1, JUP, TUBB, SHROOM3, RPSA, TUBB4B, RBM14, KRT6C, DCLK1, ING5, EEF1G, NONO, LSM14A, CENPF, TUBB2B, VIM, CCAR2, G3BP1, HSPA1B, IGF2BP3, SYNCRIP, ELAVL2, CKAP4, CEP170, PLXNA2, DHX29, SNRPA, EDIL3, TERF2IP, MATR3, CAPRIN1, THAP5, SERPINB12, TAF15, SMARCC2, CTNNA2, HNRNPD, PPP1CB, G3BP2, RBMX, C2CD5, ARG1, DDX1, KRT6A, OGDH, MAPT, PRPH, EIF3A, ILF3, VCP, MTSS1, GAPDH, CAPZA1, HNRNPM, PDE4D, GPRIN1, EIF3D, GOLGA4, SERBP1, RPS18, PKM, DSP, KRT1, GTF2I, RAB3GAP1, HNRNPA2B1, SPTAN1, IGF2BP2, ACOT7, SMARCB1, NPM1, CUL3, HNRNPL, TXN, CPNE3, RNMT, CDH6, DDX24, HNRNPH1, MYO1B, PRSS1, DPYSL3, NEMF, MAP1B, CLIP1, KRT71, MYO5A, CNTNAP1, MSMP, HNRNPUL1, PRDX1, AKAP8L, SND1, AP2A1, MAP2, DPYSL5, WRNIP1, HSP90AB1, ADGRD2, PABPC1, CLIP2, PCMT1, HNRNPU, DLAT, LGALS7, HNRNPC, USP10, DBN1, FARP1, DPYSL2, PPFIA2, ZC2HC1A, NDEL1, COL1A1, KRT9, RPS16, KRT10, SMARCC1, NEFL, DSG1, CAPZB, FABP5, AP2B1, LRSAM1, GSTP1, H2BC14, RABL6, VGF, WDR12, CNTN1, ATP1A3, RAI14, FUS, CAMSAP1, ATP5F1C, UPF1, CRMP1, ADD2, HNRNPA3, PABPC4, NUCLEOLIN, KRT14, DHX15, PTEN, GAP43, KRT5, HNRNPK, FMNL2, GYS1, CTNNB1, DCD, AP2A2, LARP1, CDSN, ALDH7A1, RTCB, HSPB1, HP1BP3, HSPA9, EWSR1, S100A9, EIF3C, DHX30, RPS4X, DDX5, ACTG1, TMOD2, TDRD6, INA, HNRNPH3, H1-4, TUBB3, CORO1C, TBC1D10B, EPB41L3, HSPA5, ATP2B1, AGL, ZNF778, KRT16, HNRNPA1, KRT6B, RPLP0, UBA52, DHX9, SUGP2, KRT17, KRT2, DDX6, PABPN1, LNPK, DCX, HNRNPUL2, NEFM, CLTC, TRIM21

Column: mmc3.xlsx-SYNGAP1_CNCR1-gene
Caption: spectrometry (IP-MS) in iNs at week 4 of differentiation (Figures 2A, 2B, and S2; **Table S2**)  Table S2. IP-MS datasets analyzed in this study, related to Figure 2
Genes (374): PRPH, SRGAP1, RPS12, RFTN1, ACTG1, HSP90AB1, RPS17, SNRPD2, TUBB2B, GTPBP1, PPIA, LRSAM1, ZCCHC3, EPN2, FMNL2, RPS15, ABI1, RPS14, AP3D1, ISL1, RPS2, KRT71, PML, TUFM, MATR3, SRPK2, TUBB3, RPS9, TP53BP1, RBM4, ATP6V1E1, ANXA2, SRGAP2, SERBP1, ATP6V1G1, TAB2, ATP6V1A, IGF2BP2, EPB41L3, RPL32, H1-5, TAB1, RPL17, HSPA9, LSM14A, GGA3, RPS19, RPL8, CDSN, RPS3A, NPM1, DLST, PCMT1, ATP5PO, RPS18, H3-3B, SFPQ, GNAO1, USP10, U2AF1, GAPDH, MAPRE2, CLIP2, RPL30, YBX1, KIF2A, ZNF512, HNRNPD, SYT7, HSPA8, MAP4, PPIB, EEF1G, FARP1, KCNH1, RPL18, RTRAF, YWHAE, EIF2S1, RPS25, SF3B2, KRT6A, DSP, SEC24C, RPL21, ENAH, RPSA, DDX1, HRNR, SF3B4, COPA, KRT14, RPS8, XRCC6, KRT78, WDR18, G3BP2, RPL24, HNRNPA1, TUBB4A, ING5, ACOT7, RPS15A, MARK2, SRSF3, YWHAQ, TRIM3, RPS5, HNRNPK, H2AC14, VCP, RPL3, NUP88, DHX9, KIF5C, PRKRA, KRT10, FUS, PURA, SSBP3, RPL12, DDX6, DYNC1LI1, HNRNPAB, TMEM160, UPF1, FXR2, WDR5, RPL6, SYNCRIP, VASP, NUP62, KRT1, SYT1, RUVBL1, RPS7, MBL2, DCD, AP2M1, RTCB, RBMX, CNTN1, RPL4, ILF3, ATP5F1A, PLCB1, WASF1, NUP54, MTDH, HP1BP3, EDIL3, PRPF19, ISL2, DCAF7, SSBP4, YWHAZ, RPL19, NAA50, H2BC14, RELCH, FBLL1, BAIAP2, SRSF1, DECR1, RPL10A, THRAP3, ROCK1, TUBB, KRT9, TAF15, GYS1, TSLIG3B, GSTP1, RPS23, HNRNPC, DCX, ERH, RPL7A, VIM, EML4, DHX15, G3BP1, EWSR1, CAMK2D, MYO5A, RPL27, MAP1LC3B, RPL22, RPL14, NONO, RPS26, H1-10, PRSS1, LDB1, CKAP4, STAU2, VGF, HSPA1B, NUCLEOLIN, RPLP0, HNRNPH1, RPL10, PUM1, AP2A1, SNRPA, HNRNPM, VDAC2, HNRNPR, MAP3K7, CIRBP, SRSF7, CAPZB, PFN2, RPS21, CARMIL2, CYFIP2, AP2B1, RPS20, HNRNPA3, FXR1, INA, TNXB, RPL27A, ILF2, PABPC4, HNRNPUL1, RPL9, TSLIG3A, YWHAG, POM121, CRMP1, RPS6, ALYREF, RPS24, MTCL3, RNMT, RPS11, MTHFD1, RPL13, SND1, MAPT, MAP1B, TRIM21, LRRC59, DSC1, RIMS4, RPL7, DPYSL2, RPL28, KRT2, RPL34, MYEF2, HNRNPA0, MAP7D1, JUP, PHB1, AP2A2, AGL, HNRNPL, GPHN, KRT6C, DHX30, NXF1, MSMP, HNRNPUL2, THAP5, RPS16, ZC2HC1A, DSG1, NEFM, ATP6V1C1, TMEM245, RPS3, SNRPD3, HNRNPF, RAB3GAP1, HSPA5, RPL23A, RBM14, ACTL6A, SMARCE1, SYT11, RPLP1, RPL11, NUDT21, KRT17, KRT5, RPLP2, SLC25A3, ZNF778, HNRNPU, RPL26, CMAS, ARL14EP, ELAVL4, HACD3, H4C1, SF3B1, TUBB4B, PPFIA2, RACK1, RPL15, SNRNP70, MARK3, RPL13A, RPS13, H1-4, AP2S1, NEFL, CSNK2A1, CNTNAP1, NUP58, MAP6, STAU1, HNRNPH3, ACTC1, SYNGAP1, BRSK1, TXN, HSPA12A, RPL35, TUBA1B, ATP6V1D, DLD, RPL31, MAP2, HNRNPDL, ATP6V1B2, LARP1, DCLK1, IGF2BP3, PHB2, KHDRBS1, SHROOM3, SRP14, CTNNA2, DDX5, MGST3, CAPZA1, PRCC, CAPRIN1, GAREM2, YWHAH, ELAVL2, RPS4X, HNRNPA2B1, RPL35A, DPYSL3, SF3B3, UBA52, CFL1, RUVBL2, SEC23A, GYG1, HSPD1, KRT19, PPFIBP1, IGF2BP1, VANGL2, PYM1, RPS10, KRT16, DDX3X, GNB1, NCKAP1, DDX17, PABPC1, SLC25A5, SRCIN1, RPL5, CLIP1, HSPA6, CYLD, PDE4D

Column: mmc3.xlsx-ADNP_CNCR2-gene
Caption: spectrometry (IP-MS) in iNs at week 4 of differentiation (Figures 2A, 2B, and S2; **Table S2**)  Table S2. IP-MS datasets analyzed in this study, related to Figure 2
Genes (47): GTF2I, ZNF778, GSTP1, TUBB3, ANK2, HNRNPA2B1, NEFM, PRPH, EDIL3, RPS18, ANXA2, EML4, TUBA1A, RPS20, LRPPRC, KRT6B, SND1, H4C1, HSPA9, PRR12, DCD, DYNC1H1, SPTBN1, THAP5, ATP5F1A, SPTAN1, SRGAP1, PRSS3, CTNNA2, VIM, KRT9, ADNP, KRT1, ILF3, TRIM21, ACTR2, RPL29, PML, ACTB, CHD8, PRDX2, EPB41L3, CTNNB1, TUBB, H2AC14, INA, NEFL

Column: mmc3.xlsx-DYRK1A_CNCR2-gene
Caption: spectrometry (IP-MS) in iNs at week 4 of differentiation (Figures 2A, 2B, and S2; **Table S2**)  Table S2. IP-MS datasets analyzed in this study, related to Figure 2
Genes (265): SF3B1, RPL10A, RPLP2, IGF2BP3, IGF2BP1, GSN, SRGAP1, DPYSL2, BCL11B, CIRBP, RPL29, ALYREF, AP2B1, ATAD3A, DDX17, PARP1, MAP1A, CAPRIN1, RPS8, DCAF7, NEFM, DYNC1H1, AGL, CTNNB1, EIF3I, RPS6, RPS15A, GAP43, DCD, ACP1, EPB41L3, HP1BP3, ANAPC7, YWHAQ, RTCB, GNB4, ELAVL2, RPS13, ACTB, RPL17, RPL5, KIF2A, DOCK3, TUBB2B, CKAP4, TRIM3, HSPA6, RPS23, MAP1LC3B, DPYSL4, SYNCRIP, MAP2, RPL35A, HNRNPU, DPYSL3, RPL11, PRPH, RPL6, RPL13A, COPA, ATP5PO, SMARCA4, RPS26, NOP58, THAP5, RPL3, ISLR2, PML, YBX1, RPL27, RPL19, TUBB, MYO5A, GSTP1, KRT6B, MAP1LC3A, EIF3G, INA, CAMSAP1, NES, HNRNPK, HSPA9, HNRNPA3, CAMK2D, RPS19, MYH10, VGF, MAP1B, ELAVL4, EWSR1, DNAH3, RPL9, UBA52, SRCIN1, MAP4, RPS16, RPS7, ERH, CCDC88A, KRT1, G3BP2, HNRNPM, H1-5, RPS17, SPTBN1, DDX3X, RPS3A, CDH2, DDX5, KRT9, YWHAZ, H2AC14, RPL4, RPS2, LSM14A, RPL31, ATP5F1A, ANK2, RPS18, RPL18A, WDR47, RPL8, SSBP1, H1-0, KIDINS220, EIF2S1, RACK1, RPL26, CNTN1, DDX1, RPL15, DHX15, RPL34, RBM10, PRDX2, VIM, YWHAG, FABP5, LARP1, H3-7, ILF2, DPYSL5, HNRNPA0, FARP1, PPP1R3F, RPS9, HNRNPH1, PABPC4, DIP2B, JUP, RBMX, HNRNPC, CALM3, ENAH, EIF3L, HACD3, CLIP1, DDX6, RPL21, TRIM21, FXR2, H1-4, RPS14, RPS20, RTRAF, HNRNPD, ERC1, CCAR2, PPP1CB, XRCC6, RPL12, SMARCC2, LACTB, PPIA, MAPT, ACTA1, EML4, CYFIP2, AARSD1, ANXA2, GAPDH, NUP214, MYEF2, RPL14, RPL23A, PHB2, DOCK7, AP2A2, RPL28, LRRC59, HSPA1B, RPL27A, CMAS, SPTAN1, RPL10, RPL13, AP2M1, PRKRA, SRSF3, TUBA1A, EDIL3, RPL32, TAF15, NONO, RPL22, FARSA, HSPA8, H2BC14, NEFL, RPL18, RPL7A, AP2A1, CEP170, PRRC2A, RPS4X, DCX, MIA3, HSP90AB1, HNRNPL, RPL7, NME1, EIF3M, RPSA, CRMP1, RPL24, HUWE1, MTCL3, EIF2S2, FBXL15, DHX9, SLC25A13, DSP, PHB1, HNRNPA2B1, SUGP2, NUCLEOLIN, SERBP1, SLC25A3, H4C1, RPLP0, MATR3, DYRK1A, DCLK1, IGF2BP2, RPS11, SFPQ, RPL35, TUBB3, PABPC1, HNRNPUL1, RPS3, ATP5F1C, CAT, ILF3, DBN1, EIF4G1, AP2S1, SARM1, HSPA5, RPLP1, SRP14, MGST3, FXR1, HNRNPA1, NPM1

Column: mmc3.xlsx-MED13L_CNCR2-gene
Caption: spectrometry (IP-MS) in iNs at week 4 of differentiation (Figures 2A, 2B, and S2; **Table S2**)  Table S2. IP-MS datasets analyzed in this study, related to Figure 2
Genes (128): RPS2, HNRNPUL1, RPL29, RPL12, MAP1B, PHB1, DYNC1I2, HSPA6, EIF3M, RPS18, SLC25A4, VGF, MED4, OGDH, HNRNPM, CRMP1, SBF1, PAFAH1B1, ARHGEF2, RPL28, KRT1, SRGAP1, SERPINB12, DCX, GTF2I, DDX6, SRSF1, PPP6R2, RPL7A, HACD3, H4C1, HSPA1B, ADD1, AGL, CAPRIN1, ZMYM4, LRPPRC, RPS3, RPL27A, FUS, TUBB, DLAT, TUBA1A, PRPH, RUFY3, ATP5F1A, DLST, PRSS3, PPFIA2, DYNC1H1, HSPA8, RPS14, MYO5A, HNRNPA1, RTCB, SHROOM3, SYNCRIP, ACTB, SPTAN1, HNRNPA2B1, DPYSL2, DDX17, ATP5PO, TAF15, INA, RPLP0, DHX9, MAP1A, RPS8, TUBB2B, MAP2, LSM14A, EIF3G, ANK2, PDHA1, EPB41L3, NEFL, HSP90AB1, G3BP2, VIM, HNRNPK, CLIP2, EIF3A, IGF2BP3, GSTP1, RPL11, NUCLEOLIN, YWHAG, TRIOBP, YBX1, C2CD5, DLD, PCMT1, PDHX, NEFM, HNRNPA3, DBT, KRT9, CLIP1, DPYSL3, RPS11, RPS7, TUBB3, DSC1, GAP43, CIRBP, RPS4X, MAPT, TRIM21, RPS16, PDHB, PRDX2, HSPA9, DCD, EDIL3, PCCA, NAA50, HNRNPU, TP53BP1, ATP5MF, H2BC14, ZNF778, ENAH, ADD3, DSP, KRT6B, HNRNPH1, SPTBN1

Column: mmc3.xlsx-PTEN_CNCR2-gene
Caption: spectrometry (IP-MS) in iNs at week 4 of differentiation (Figures 2A, 2B, and S2; **Table S2**)  Table S2. IP-MS datasets analyzed in this study, related to Figure 2
Genes (162): SPATA19, CAPRIN1, TRIM21, RPS3A, HSPA9, PRDX1, TUBB4A, PRDX2, TUBB2A, EDIL3, GSN, NEFM, ANXA1, SSH1, ALYREF, DCLK1, HNRNPA2B1, DDX1, FXR2, MTCL3, TUBB, HNRNPH1, RPL29, RPS15A, ELAVL4, TAF15, RPS14, SPTBN1, CORO1C, ILF3, SLC25A6, GTF2I, RNMT, EEF1G, DSC1, G3BP1, SYNCRIP, KRT1, ZNF778, FUS, SRSF3, EEF2, IGF2BP2, TPM3, PTEN, YBX1, DSP, S100A8, CAPZA1, VCP, ACTG1, FMNL2, DPYSL2, NUCLEOLIN, HSP90AB1, RPS16, HNRNPA0, IMMT, COPA, ELAVL1, ADD2, DCX, EPB41L3, CTNNB1, HBA1, HNRNPA3, SMARCC2, MYL6, TUBB3, HBB, RTRAF, SSBP1, MYH9, TUBB2B, DDX6, RPS9, PRPH, S100A9, RPL26, RABL6, KRT9, HSPA6, DHX36, HSP90AA1, RPL17, RPS18, G3BP2, EWSR1, MAPT, NONO, DLST, AKAP8L, IGF2BP3, GAPDH, HNRNPU, HNRNPK, JUP, ATP5F1A, H1-4, ACTB, PPP6R2, DCD, S100A12, RPS6, ANK2, DDX3X, SHROOM3, CRMP1, TUBA1A, MYH10, DBN1, MOCS2, LRPPRC, KIF2A, RPL9, EML1, DPYSL3, HSPA8, RPS23, CAMSAP1, DDX5, CFL1, MAP2, LARP1, ACTA1, RPS20, MYO5A, DHX9, MATR3, RPS4X, RPL7A, HNRNPA1, AP2B1, THAP5, PHB2, DYNC1H1, RPS19, CNTN1, CAD, ATP5F1B, KRT6B, GSTP1, RPS3, EIF3M, PCMT1, PPIA, INA, MYL12A, HNRNPC, RPS13, AGL, IGF2BP1, SPTAN1, MAP1B, H4C1, SFPQ, H2BC14, LNPK, RPL27A, NUP214, PABPC1, DDX17

Column: mmc3.xlsx-SHANK3_CNCR2-gene
Caption: spectrometry (IP-MS) in iNs at week 4 of differentiation (Figures 2A, 2B, and S2; **Table S2**)  Table S2. IP-MS datasets analyzed in this study, related to Figure 2
Genes (217): RPS6, HSPA1B, SRGAP1, LRPPRC, CFL1, DBN1, DLAT, PRSS3, HSPA9, RPL10A, PRRC2B, FUS, RPS28, RPL22, EIF3B, EIF3E, RPS4X, EIF3I, YBX1, EIF3J, EIF3G, PELP1, WRNIP1, CSNK2A1, FXR2, NUCLEOLIN, EIF3L, EIF3A, PHB2, IMMT, PDHA1, RPS2, IGF2BP2, RPS7, DSC1, SLC25A6, HNRNPD, IGF2BP3, DLST, DDX17, DDX1, CPSF1, RPL11, KRT6B, RPS18, SLC25A3, KRT1, TAF15, G3BP2, ATP5PO, RPL9, NEFM, INA, HNRNPM, SYNCRIP, RPL13, RPL28, RPS3A, RPL4, EIF2S1, RACK1, SRP14, EIF5B, ADGRD2, H2AC14, HNRNPA3, PRDX2, TPM3, RPS11, EIF3H, CLIP1, RPL7A, CKAP4, CAPZB, EIF4E, DCD, PHB1, CCDC88A, DBT, COPA, MAP2, EPS15L1, MYH10, RPL31, BORCS5, DCLK1, RPL3, TUBA1A, RABGAP1, LARP1, RPL29, BCKDHA, EIF3F, SF3B2, SPTAN1, AP2A1, DDX3X, MTCL3, GSTP1, EPB41L3, FMNL2, EEF1G, PABPC1, HNRNPH1, EIF4A2, PCMT1, RPS19, RPL14, PPIA, ELAVL4, RPS14, RPL17, RPS3, SEC16A, RPS21, TUBB3, RPL30, TUBB, PFN2, ATP5F1B, RPS8, RPS9, PDHB, RPL27A, SFPQ, AP2B1, RPS13, EIF3M, EIF3C, NEFL, HSPA6, IGF2BP1, BORCS6, ANXA2, ATP5F1A, CRMP1, KRT9, DCX, AARSD1, NPM1, RPL12, MAP1A, HNRNPU, CALM3, SRGAP2, MATR3, GTF2I, SMCHD1, PML, CTNNB1, DPYSL3, ANK2, RPSA, BCL11B, DYNC1I2, H4C1, DHX15, DYNC1H1, KIF2A, S100A9, CNTN1, JUP, PABPC4, CLIP2, OGDH, TRIM21, TUBB2B, HSPA8, DPYSL2, SPTBN1, AP2S1, RTRAF, RPL26, NONO, AGL, RBMX, SAMM50, EIF3K, ILF3, PRRC2A, DSP, CDH6, BSCL2, HNRNPC, RPL8, MAP1B, ALYREF, CAPRIN1, DDX6, RPLP0, CIRBP, YWHAG, SNAPIN, PPP6R2, CEP170, KIDINS220, RPL7, EDIL3, ELAVL2, HNRNPA1, VIM, MIA3, RPS16, BORCS7, THAP5, ACTB, HNRNPA2B1, RPS20, ATXN2L, EIF4G1, PRPH, HSPA5, DHX9, EIF3D, MAP1LC3B, RPL35A, HNRNPK

Column: mmc3.xlsx-ANK2_Brain-gene
Caption: spectrometry (IP-MS) in iNs at week 4 of differentiation (Figures 2A, 2B, and S2; **Table S2**)  Table S2. IP-MS datasets analyzed in this study, related to Figure 2
Genes (254): LDHB, ATP1A1, CAPN1, GNB1, SLC1A3, TGM3, TPM3, OXR1, SEPTIN3, TPI1, C1QB, SYN1, SYP, BASP1, S100A9, CLTB, RABL6, KIF2A, STXBP1, IMMT, ATP1A3, ADD1, SNAP91, FABP12, SEPTIN7, SLC25A12, PYGB, FCGR1A, NSF, HSPA8, MYO5A, CLTC, RAB1A, MAP1B, CALM3, KLC2, SYN2, LANCL1, AP2A2, ATP5PO, CHCHD3, EIF3H, NRGN, NIPSNAP1, LOC102723407, HIP1, FCGBP, ACBD7, CKB, COL1A1, HSPA5, NCAM1, UQCRC1, ENO2, CNP, SLC25A6, MDH1, DLST, ITPR1, MAP2, YWHAE, ATP5F1A, PFKFB2, PHB2, ATP2B1, FUS, AP2B1, IGLL5, ACTG1, SPTBN1, HYOU1, ZNF532, PRRT2, SEPTIN11, NDUFA5, SLC1A2, MDH2, VCP, DYNC1H1, RAB6B, ING5, GNAO1, HBA1, FGA, WFS1, FCGR3A, HSPA9, STX1B, CKMT1A, CASP14, GPR158, FLOT2, NDUFA7, HSPA6, ATP6V1A, GAP43, UCHL1, EEF1A2, PCMT1, YWHAZ, DPYSL2, MBP, CFL1, ATP2B4, CEND1, YWHAB, NDUFB10, CALML5, SUB1, PKM, DPYSL5, PPIA, HSP90AA1, WDR47, PRDX1, ATP1B1, GFAP, DCD, SPTAN1, AP2S1, KRT2, ATP1A2, EIF3F, AQP4, SERPINA1, SEPTIN8, PPP3R1, MOCS2, DSP, SNX9, JCHAIN, TBC1D13, PACSIN1, ALDOA, GNB2, PRNP, COXFA4, HSPA1B, SPTBN2, NDUFA12, VDAC2, FLOT1, SNAP25, AHNAK, CNTNAP1, MARCKS, AGL, SLC25A3, VAMP2, ZSWIM9, SLC25A11, ATP2B2, TUBB2A, PRDX2, TNR, C4A, TUBA4A, NDUFV1, PLEC, TUBB3, TXN, TUBB, PLP1, AP2M1, SNCB, MOG, SFN, HK1, PRR11, SEPTIN9, HBB, CNTN1, FCER1G, STX1A, ATP5F1C, DNM1, SV2A, MAPT, CLTA, C1QA, ARF1, SLC25A5, MAP6, NDUFS1, UQCRC2, SIRPA, ATP5F1B, SYT1, ADD2, ENO1, ATP5PD, ATP5PB, ATP6V1B2, EIF3L, HSP90AB1, VIM, NDUFV2, SLC25A4, VSNL1, ACOT7, GSTP1, NIPSNAP2, CRYM, ATP6V0A1, PDHA1, TUBB4A, GAPDH, RTN3, ACTB, VDAC1, SYNGR3, ATP5F1D, RAC1, C1QC, GPM6A, TUBB4B, COX4I1, SNCA, ANK2, FARSA, SEPTIN5, RALA, ALDOC, MAP1A, PPP2R2A, ACTC1, AHCYL1, YWHAG, NAA50, ATP6V1E1, FGB, EPB41L3, NEFL, MAPK1, TUBA1B, TRIM21, TPPP, CRYAB, FGG, KCNAB2, EPB41L1, NEFM, PPP3CA, PFKM, PGK1, SYNM, YWHAH, AP2A1, ANK3, PDE1A, PHB1, AMPH, DDX1, PEBP1

Column: mmc3.xlsx-DYRK1A_Brain-gene
Caption: spectrometry (IP-MS) in iNs at week 4 of differentiation (Figures 2A, 2B, and S2; **Table S2**)  Table S2. IP-MS datasets analyzed in this study, related to Figure 2
Genes (433): DNAJC6, RPS14, HSPH1, SLC25A4, DSC1, PFKFB2, AKAP12, MAP4, TBC1D24, CALML5, CEND1, ATP1A3, BASP1, C1QBP, PPP1CB, H2BC13, SIRPA, MAP2, MAP6, ATP6V0A1, GSTM1, NONO, VDAC3, NCAM1, DBN1, NDUFA9, SLC30A9, ATP5MF, ATP5F1B, YWHAZ, SNCB, SYP, ACTR1A, IDH2, SNAP25, EHD3, ARG1, HSPA5, PDCD6, SEPTIN7, ATP6V0D1, DPYSL3, HRG, ATP6V1H, TPM3, NIPSNAP2, LNPK, ZC2HC1A, PSD3, MAP7D1, SUB1, TXNRD2, NSF, PTPRZ1, DLAT, KIF2A, ATP6V1G2, PHB1, CISD1, TXN, SERPINB12, TUBA1B, GNB1, DLD, ING5, HSP90AA1, TPPP, SNCA, ATP5PB, NDUFS4, CAMKV, DCAF7, ATP6V1C1, SFN, TUBB2A, SERPINA1, STX1B, RALA, AP3D1, ATP6V1E1, ALDH6A1, RUFY3, XRCC6, HSP90AB1, GSTP1, COXFA4, UBA52, EIF5B, GLS, MT-CO2, CD5L, STXBP1, NCKAP1, NDUFA7, MTSS2, ADD1, CANX, ATP5MG, DPYSL5, ACTG1, HSPA6, REEP5, CNP, TUBA1A, EIF3D, PPP2CA, NDUFV1, PPP2R2A, C1QB, ATP5MK, ATP5PD, SEPTIN8, GNAI2, ATP5PF, SLC25A11, RGS7, RPS19, NDUFA10, ACO2, BAIAP2, EPB41L2, RPS3, GNB2, ZNF532, OXCT1, ARF1, HNRNPL, DSP, FCGBP, RPS7, TAF15, VCAN, EIF3H, VPS13A, CAP2, NME2, MDH2, ACTC1, S100A7, SLC25A13, COX4I1, GOT1, MAP1LC3A, DYRK1A, THY1, TRIM21, NIPSNAP1, C4A, ATP1B1, CRMP1, LRPPRC, TUBA4A, LACTB, FCER1G, YWHAG, OLFM1, CLTA, AGL, DDAH1, SLC1A3, ATP1A1, RAB3GAP1, PPIA, AHCYL1, SLC25A5, TUFM, PRKCB, RPS5, SSBP1, ATP2B1, CKB, VIM, CHCHD3, DNAJB6, PKM, GLUL, YWHAB, PRRT2, CIRBP, TSFM, RPS16, DSTN, PDHX, GFAP, YWHAE, DYNC1H1, RAC1, MGST3, BANF1, CLU, LONP1, PPP3CA, ANXA2, FARSA, HSPA9, PRDX2, GPR158, DDX1, HNRNPR, VDAC1, SYN1, KLC2, CASP14, SERBP1, MATR3, SUCLA2, RPS18, MARCKS, AHNAK, SARM1, C1S, ATP1A2, CD47, GPI, ATP6V1A, PALM, FGA, MDH1, CALM3, CCT3, TPI1, SEC31A, SYT1, PHB2, NAA50, PCMT1, DLST, STX1A, VGF, ATP6V1B2, CKMT1A, CAPZA2, VSNL1, RTCB, FUS, SEPTIN11, SPTAN1, NDUFA13, PRDX5, AP2B1, PDHB, CPLX2, VAMP2, MAP1A, PML, HSPA1B, CAMK2A, MOG, RPS12, ATP2B2, NDUFS2, MBP, DCLK1, GNB5, ALDOC, ADD2, RAB3A, MAP1B, ATP5F1C, SV2A, TUBB4A, NDUFV2, ENO2, SRSF2, HBA1, HBB, MAPK1, ATP6V1D, SEPTIN9, SEPTIN6, TNR, TUBB4B, PEBP1, NDUFA5, KCNAB2, S100A9, RAB6B, EIF3B, CRYAB, YWHAH, NDUFAB1, FARSB, YIPF6, DPYSL4, SEPTIN5, CRYM, IGLL5, DPYSL2, SAMM50, TUBB, CPNE9, ATP11C, HNRNPA2B1, DSG1, OGDH, PDHA1, AP3B2, HSPB1, SLC25A6, UCHL1, NRGN, ACTB, EIF3A, SPTBN1, ALDOA, TUBB2B, LANCL1, RAB1A, SCN8A, ACOT7, KRT2, SYNGR3, RPH3A, CNTNAP1, TUBB3, CAT, TSLIG3B, CLTB, ZSWIM9, GAP43, ATP5PO, FLOT2, SEPTIN2, NDUFB10, SFPQ, C1QA, PCSK1N, BSCL2, FMNL2, DCD, HSPD1, PURA, JUP, AP2A1, SUCLG1, SLC25A3, KIF5B, ANAPC7, SLC1A2, HYOU1, GAPDH, RBBP4, S100A8, PFKL, SPECC1, HSPA12A, PHF24, SLC25A12, NES, KCNQ2, CYFIP2, HSPA8, RTN1, NDUFS3, FLOT1, DNM1, FGB, PRNP, PLP1, LDHB, SCN2A, GDI1, GLUD1, CS, AP2M1, GPX4, JCHAIN, DBT, PDE1A, AFG3L2, HUWE1, PRR11, ENO1, TAOK1, UQCRC1, PPP3R1, PCDH1, CFL1, AP2A2, PGAM1, FCGR1A, PC, EPB41L1, GPM6A, RCN2, HNRNPK, NEFL, RTN3, GNG2, PGK1, RAP2A, AP2S1, MAP1LC3B, NDUFB3, IMMT, NEFM, BCAN, FCGR3A, RPSA, HSP90B1, NDUFA12, GNAZ, NCAN, VDAC2, PFKP, PRDX1, EPB41L3, C1QC, TGM3, WDR47, HK1, PFKM, FABP5, CLTC, SEPTIN3, NDUFS1, SYNM, SEC13, LOC102723407, ATP5F1A, GJA1, LANCL2, CAPN1, EEF1A2, OXR1, EIF4B, USP5, ANK2, ACBD7, MAPT, SYN2, CNTN1, GNAO1
